Paper: PMC7267685
Source: Rummagene, which extracts columns of genes from supplementary tables. Genes are given as human symbols even where the study used another organism, and not in the table's order.

Column: main.nxml--Inflammation_Immunity
Caption: stress, cellular oxidation, collagen metabolism, lipid metabolism, calcium metabolism, retinol metabolism, and angiogenesis processes. **Table 2**  Relevant Proteins with Significantly Higher Expression in Human Bone Marrow MSCs Co-cultured with Neuroretinas Compared with Mono-Cultured Bone Marrow MSCsIL-1raIL-7IL-12Rβ2IL-17EIL-21IL-31CXCR3CD74ICAM-5MCP-2RANTESthymopoietinADAMTS-19FAPIL-34MBLTecIGF-ITCCR/WSX-1CCR4HGFNOV/CCN3SCFR/CD117WISP-1/CCN4BNIP2survivinMMP-2MMP-16BMPR-IAresistinangiopoietin-4PEDFNrCAMRECKNT-3ApoDApoE
Genes (25): DLL4, MMP8, CASP8, HP, FOXP3, PPP2R5C, BIK, LGMN, CASP3, FGFR2, PF4, FAM3B, TNFSF10, TNFRSF14, CD46, IL17B, TNFRSF4, CD14, BAX, CNTN1, CFHR2, MMP12, CD200, TIMP1, IGFBP3

Column: main.nxml--Unnamed_1
Genes (24): NES, CD55, BMPR2, ALCAM, PDGFC, CXCL11, IGF2, IL11, PAPPA, FURIN, FRK, SELP, MT-CO2, TOPORS, PTK2, SERTAD2, IL37, TNFSF8, CHI3L1, DIABLO, IGF2BP1, MMP13, IL26, LGALS1

Column: main.nxml--Unnamed_2
Genes (25): HSPA8, LTF, BMPR1A, TNFRSF10D, IL17C, SERTAD2, CMA1, IL27, IL36B, HSPD1, IL5, HSPE1, FABP1, HSPA1A, CD40LG, PDGFD, NPTX1, KDR, RELT, ROS1, LECT2, ITM2B, ICAM2, MMP14, ITGB3

Column: main.nxml--Unnamed_3
Genes (26): ADAMTS1, NELL2, PAK5, IL6R, BMPR2, PIM2, ANGPT2, MMP15, ICAM3, TNFRSF13B, EPO, OSM, IFNL1, NGF, TFRC, NAIP, MATK, CCL2, RIOX2, FABP4, MICA, IL17D, CLU, PTN, PTK2B, NPTXR

Column: main.nxml--Unnamed_4
Genes (23): RETN, CXCR3, NTF3, ANGPT4, TMPO, FAP, IL1RN, IL31, IL34, MMP2, HGF, CCL8, MMP16, CD74, ICAM5, BNIP2, RECK, CCR4, IL7, SERPINF1, MBL2, IGF1, CCL5
